Paper: PMC5487420
Source: Rummagene, which extracts columns of genes from supplementary tables. Genes are given as human symbols even where the study used another organism, and not in the table's order.

Column: Table_1.xlsx-Suppl_Table_3-Unnamed_7
Caption: Click here for additional data file
Genes (39): BAX CAMK2N1 CAV2 CDH18 CLIC6 DEPP1 DLGAP3 FUT9 GALNT16 GDA GLRA2 GPR85 GRIN2C ID3 IGFN1 IMPACT KIF5A LCN2 NAP1L5 NFIC NKRF NOTCH1 NRIP3 PAK3 PLK5 PLXND1 PPP1R1A RASGEF1C RPL18A RPL37 SCG2 SERPINI1 SHANK3 SLA SOSTDC1 TSC22D3 TUBB2B UTP14C WDR6

Column: Table_1.xlsx-Suppl_Table_5-Supplementary_Table_5_mTORC1_signaling_gene_list
Caption: Click here for additional data file
Genes (197): ABCF2 ACACA ACLY ACSL3 ACTR2 ACTR3 ADD3 ADIPOR2 AK4 ALDOA ARPC5L ASNS ATP2A2 ATP5MC1 ATP6V1D AURKA BCAT1 BHLHE40 BTG2 BUB1 CACYBP CALR CANX CCNF CCNG1 CD9 CDC25A CDKN1A CFP COPS5 CORO1A CTH CTSC CXCR4 CYB5B CYP51A1 DAPP1 DDIT3 DDIT4 DDX39A DHCR24 DHCR7 DHFR EBP EDEM1 EEF1E1 EGLN3 EIF2S2 ELOVL5 ELOVL6 ENO1 EPRS1 ETF1 FADS1 FADS2 FDXR FGL2 FKBP2 G6PD GAPDH GBE1 GCLC GGA2 GLA GLRX GMPS GOT1 GPI GSK3B GSR GTF2H1 HK2 HMBS HMGCR HMGCS1 HPRT1 HSP90B1 HSPA4 HSPA5 HSPA9 HSPD1 HSPE1 IDH1 IDI1 IFI30 IFRD1 IGFBP5 IMMT INSIG1 ITGB2 LDHA LDLR LGMN LTA4H M6PR MAP2K3 MCM2 MCM4 ME1 MLLT11 MTHFD2 MTHFD2L NAMPT NFIL3 NFKBIB NFYC NHERF1 NIBAN1 NMT1 NUFIP1 NUP205 NUPR1 P4HA1 PDAP1 PDK1 PFKL PGK1 PGM1 PHGDH PIK3R3 PITPNB PLK1 PLOD2 PNO1 PNP POLR3G PPA1 PPIA PPP1R15A PRDX1 PSAT1 PSMA3 PSMA4 PSMB5 PSMC2 PSMC4 PSMC6 PSMD12 PSMD13 PSMD14 PSME3 PSMG1 PSPH QDPR RAB1A RDH11 RIT1 RPA1 RPN1 RRM2 RRP9 SCD SDF2L1 SEC11A SERP1 SERPINH1 SHMT2 SKAP2 SLA SLC1A4 SLC1A5 SLC2A1 SLC2A3 SLC37A4 SLC6A6 SLC7A11 SLC7A5 SORD SQLE SQSTM1 SRD5A1 SSR1 STARD4 STC1 STIP1 SYTL2 TBK1 TCEA1 TES TFRC TM7SF2 TMEM97 TOMM40 TPI1 TRIB3 TUBA4A TUBG1 TXNRD1 UBE2D3 UCHL5 UFM1 UNG USO1 VLDLR WARS1 XBP1 YKT6

Column: Table_1.xlsx-Suppl_Table_6-Supplementary_Table_6_Shank3_Rhes_TSC1_and_TSC2_interactome_list
Caption: Click here for additional data file
Genes (736): AAK1 ABCB5 ABCD3 ABCD4 ABCF1 ABI1 ABI2 ABLIM2 ACAT1 ACO2 ACOT9 ACSBG1 ACTG1 ACTN1 ACTN2 ACTN4 ACTR1A ACTR2 ACTR3B ADCY5 ADD1 ADGRL1 AFG3L2 AGO2 AHCYL1 AJM1 AK1 AKAP5 AKR1A1 ALB ALDH1B1 ALDOA AMPH ANK2 ANK3 ANKIB1 ANKRD24 ANKRD35 ANKS1B AP2M1 AP2S1 AP3B2 AP3D1 APP ARF5 ARF6 ARHGAP19 ARHGAP32 ARHGAP44 ARHGEF2 ARHGEF7 ARPC1A ARPC2 ARPC5 ARPC5L ASPSCR1 ATAD3C ATN1 ATP1A1 ATP1B1 ATP2A1 ATP2A2 ATP2B2 ATP5F1C ATP5PB ATP5PO ATP6V0D1 ATP6V1G2 AXIN1 BAG5 BAIAP2 BASP1 BCAN BCAS1 BCL11A BDH1 BEND5 BTBD10 BTBD17 C1QBP C3 C4B CA10 CACNA1A CACNB4 CADPS CALCOCO1 CALCOCO2 CAMK2B CAMK2D CAMKV CAMSAP2 CAND1 CANX CAP1 CAP2 CAPRIN1 CAPZA2 CAPZB CASC3 CASK CASKIN1 CAT CBR1 CCDC160 CCDC177 CCDC88B CCR5 CCT3 CCT7 CCT8 CDC42 CDH2 CDIPT CDR2 CENPL CENPV CEP170 CEP72 CIBAR1 CKB CKMT1B CLASP2 CLTA CLTB CLU CNIH1 CNKSR2 CNP CNRIP1 CNTN1 CNTRL CNTROB COG6 COPB1 COPS6 COQ5 CORO1C CORO2B COXFA4 CPAP CPNE4 CPSF6 CPSF7 CRB1 CRELD1 CRMP1 CSNK1D CSNK2A1 CTBP1 CTNNB1 CTNND2 CTSD CTTN CYB5R3 CYFIP1 CYFIP2 CYLD CYP51A1 CYTIP DACH2 DBNL DCLK1 DCLK2 DCTN2 DCTN4 DDB1 DDX17 DDX3X DDX3Y DGKB DGKZ DHX15 DHX9 DLG2 DLG3 DLGAP1 DLGAP2 DLGAP3 DLGAP4 DNAH8 DNAJA1 DNAJA2 DNAJA3 DNAJC6 DNM1 DNM1L DNM2 DOCK11 DOCK7 DPYSL2 DSG1 DSTN DUSP3 DYNLL1 DZANK1 EEF1A1 EEF1A2 EEF1G EEF2 EFEMP1 EFEMP2 EFHD2 EID1 EIF3A EIF4A2 ELAVL1 ELAVL3 EMC2 ENO1 ENO2 EPB41L3 EPS15L1 ERI3 EXOG EZR FAM120A FAM13A FBF1 FBXL16 FBXO41 FBXO7 FCGBP FGF12 FIGNL1 FKBP8 FLII FLNA FLOT1 FMR1 FOXRED1 FRS3 FRYL FSCN1 FTH1 FUS FXR1 FXR2 G3BP2 GABRA4 GAD1 GAP43 GAPDH GCC1 GEMIN8 GFAP GNA11 GNAI1 GNAZ GNB2 GOLGA2 GOT1 GPATCH1 GPD2 GPHN GPR158 GPR162 GPRIN3 GPS1 GRHL2 GRIN1 GRIN2B GRN GSDMA GSTM5 GTPBP4 H1-0 H1-2 H2AC14 H2AZ2 H2BC3 H3C4 H4C9 HACD3 HAGH HAL HARS1 HCN1 HDAC1 HECW1 HERC2 HGS HNRNPA0 HNRNPA1 HNRNPA2B1 HNRNPAB HNRNPC HNRNPD HNRNPF HNRNPH1 HNRNPH2 HNRNPK HNRNPL HNRNPM HNRNPU HNRNPUL1 HOMER1 HOMER2 HOMER3 HOOK2 HP1BP3 HRAS HSP90AB1 HSPA1A HSPA4 HSPA4L HSPA5 HSPA9 HSPG2 HSPH1 HYCC2 IARS2 ICA1 ICAM5 IDH3A IDH3G IGSF9 ILF2 ILF3 IMMT IMPA1 IQSEC2 ITGBL1 ITM2C ITPR1 ITSN1 ITSN2 JAG2 KANSL2 KAZN KCNAB2 KCNJ4 KCP KCTD12 KHDRBS1 KHDRBS3 KIAA0232 KIF1C KIF3A KIF3B KIF5A KIF5C KIF6 KIFAP3 KLC1 KLC4 LACTB LAMB2 LAMC1 LANCL2 LDHA LDHB LGI1 LGI3 LINGO1 LRP1 LRRC7 LRRC73 LRSAM1 LSAMP LTBP3 LTBP4 LUC7L LZTS1 LZTS2 LZTS3 MACF1 MACROH2A1 MAOA MAP1A MAP7D1 MAPK1 MAPK8IP3 MAPRE1 MAPT MARK2 MAST3 MBIP MBOAT7 MBP MCRS1 MDH2 ME3 MECP2 MEGF10 MEGF11 MEGF6 MICU3 MKRN1 MLF2 MOBP MRM3 MRPL21 MRPS9 MSANTD3 MT-ND1 MTA2 MYCBP2 MYEF2 MYL12B MYL6 MYO1D MYO5B MYO6 MYO9A N4BP3 NAP1L1 NAPA NCAM1 NCDN NCKIPSD NCOA5 NDUFA10 NDUFA2 NDUFS1 NDUFS7 NDUFV1 NEBL NECAB2 NEFH NEFL NELL2 NEURL4 NFASC NGRN NID1 NINL NKD2 NLGN1 NLRP3 NOP56 NOTCH1 NOTCH2 NOTCH3 NPM1 NPTN NR1D1 NRBF2 NT5DC3 NUDT21 NWD2 OGT OTUB1 OVOL1 OXR1 P3H2 PAFAH1B1 PARK7 PCBP1 PDE1B PDE2A PDE4A PDHB PDIA3 PDK3 PFKL PFKM PFN2 PGD PGK1 PHACTR1 PHB2 PHF12 PHLDB1 PHYHIPL PICK1 PIP5K1C PKM PLEC PLEKHA4 PLEKHA6 POLR3B PPFIA2 PPFIA3 PPHLN1 PPP1CC PPP1R13L PPP1R9B PPP3CA PRDX1 PRKACB PRKAR2B PRKCB PRKDC PRMT2 PRPF8 PSMD2 PSMD4 PTCH1 PTGS2 PTPRS PURB PURG PYGB QSOX1 RAB10 RAB11FIP2 RAB18 RAB21 RAB2A RAB3C RAB4B RAB5C RAB6A RAB7A RAC1 RALB RALY RALYL RAP1A RAP1GAP2 RAPGEF4 RBBP4 RBFOX2 RBM14 RBM39 RBM5 RBMX RGPD8 RGS7 RGS9 RHOT1 RIMS1 RPA1 RPL10 RPL10A RPL11 RPL12 RPL13 RPL13A RPL14 RPL15 RPL17 RPL18 RPL18A RPL19 RPL21 RPL22 RPL23A RPL24 RPL26 RPL27 RPL27A RPL28 RPL29 RPL3 RPL30 RPL31 RPL32 RPL34 RPL35 RPL35A RPL36 RPL36A RPL4 RPL6 RPL7 RPL7A RPL8 RPLP0 RPS11 RPS13 RPS14 RPS15A RPS16 RPS19 RPS2 RPS20 RPS23 RPS24 RPS25 RPS26 RPS27A RPS3 RPS3A RPS6 RPS8 RPS9 RPSA RRBP1 RTN3 RTN4 RUNDC3A RYR2 RYR3 SAFB SAG SBF1 SCMH1 SCYL3 SDHA SDHB SDR39U1 SEC13 SEC31A SECISBP2 SELENOW SEPTIN11 SEPTIN3 SEPTIN4 SERPINI1 SERTAD1 SETD2 SFXN3 SH3GL2 SH3GL3 SHANK1 SHANK2 SHANK3 SHARPIN SIPA1 SIRT2 SLC12A6 SLC13A3 SLC1A2 SLC1A3 SLC25A1 SLC25A11 SLC25A22 SLC25A23 SLC25A4 SLC48A1 SNAP91 SND1 SNRPN SNX27 SOD2 SORBS1 SORBS2 SORBS3 SPACA3 SPAG5 SPATA2L SPTBN1 SPTBN2 SRPK2 SRRM2 SRSF7 SRSF9 SSBP1 SSC4D STK32C STX1A STX1B SUCLA2 SUCLG1 SV2A SV2B SYN1 SYNE1 SYNGAP1 SYNGR1 SYNGR3 SYNJ1 SYNPO SYP SYT1 SYT17 SYT5 TAF4B TAGLN3 TANC2 TANK TAX1BP1 TBK1 TCF25 TCP1 TDRD7 TECR TENM2 TENM3 TFIP11 THRAP3 THSD4 THY1 TIMM22 TJP1 TMEM14C TMOD2 TMPRSS13 TMX2 TNIP2 TNR TOP1 TP53BP1 TRA2B TRAF3 TRIM27 TRIM3 TRIM46 TRIM9 TRIOBP TRIP10 TRRAP TSC1 TSC2 TSG101 TTN TUBA1A TUBA1B TUBA1C TUBAL3 TUBB2B TUBB6 TUFM U2AF2 UBAP2L UCHL1 UPF1 UQCRC1 UQCRFS1 UQCRQ USP8 USP9X USPL1 VAPB VDAC1 VDAC3 VIM VPS18 VWA1 WASF1 WDR47 WDR48 WDR7 WNK2 WWP1 XPR1 YWHAB YWHAE YWHAH YWHAZ ZC2HC1A ZCCHC2 ZNF326 ZNF423
